Paper: PMC5609887
Gene lists read by software from the paper's tables and supplementary files (Rummagene). Names were converted to human gene symbols, whatever the organism studied; row order is not kept.

Column: oncotarget-08-62868-s003.xls-default-Gene_Symbol
Caption: in gefitinib-resistant cell lines. Of these differentially expressed lncRNAs, 10 were down regulated and **2**
Genes (102): ADAM19 ADAMTS1 ADAMTS6 ADORA2B AGR2 AKR1B10 ALOX5AP ASPH BEAN1 BMPR2 C1orf116 CCDC80 CEACAM6 CFD COL1A1 COL27A1 COL6A3 CTHRC1 CYB5A DCLK1 ELF3 EPB41L4B FBXO32 FGFBP1 FILIP1L FN1 FOXD1 FRMD4B FRMD6 GCNT2 GLIPR1 GRHL1 GRTP1 HBEGF HPGD IFIT1 IGFBP3 IGFBP7 IL11 IL18 INHBA INHBB JARID2 KCTD6 LPAR1 LRRC8C LTBP2 MALL MAPKAPK3 MATCAP2 MATN3 MMP7 MRC2 MXRA7 MYLIP NAV1 NPTXR NRIP3 NUAK1 OAS1 ODAPH OMA1 OSR2 OXTR PIK3CD PLAAT1 PLAUR PPL PTHLH RAB27B RASGRP1 RBPMS RGS4 S100A4 S100P SCEL SCNN1A SCUBE3 SERPINE1 SH2D3A SIPA1L1 SKIL SLC27A2 SLC2A12 SNAI2 SNORC SORL1 SPARC SPHK1 SREBF1 STON1 SUCLG2 TCF4 TGFB1I1 THBS1 TMEM117 TMTC2 TNFAIP2 TOB1 UCP2 WNT5A ZNF114

Column: oncotarget-08-62868-s002.xls-default-Gene_Symbol
Caption: regulated; of these mRNAs, 49 were down regulated and 54 up regulated (Figure 2, **Supplementary Tables 1**)
Genes (19): ADAMTS6 CCDC80 CMTM3 CSGALNACT2 CXCL1 DSE GLIPR2 HECTD2 ISYNA1 MBOAT1 MST1R MXRA7 PEA15 POPDC3 RCC1 TBC1D2 TRIO WIPI1 ZNF341
